Paper: PMC7471254
Source: Rummagene, which extracts columns of genes from supplementary tables. Genes are given as human symbols even where the study used another organism, and not in the table's order.

Column: 12253_2019_Article_792.nxml--Antibody
Caption: The clinicopathological findings are summarized in Table **2**  Clinicopathological features of the patientsLTFDODNEDNCRDAWD
Genes (6): AMACR, CA9, KRT7, MME, PMEL, TFE3
